Gene lists read by software from the paper's tables and supplementary files (Rummagene). Names were converted to human gene symbols, whatever the organism studied; row order is not kept.

Genes (23): NADK2, PARP8, NMNAT1, NT5C2, PTGIS, RNLS, ENPP3, NAXD, NAPRT, PARP9, NADK, PARP4, NT5C3A, NAXE, AOX1, NT5C, NAMPT, PARP10, NNMT, SLC22A13, PNP, PARP14, NADSYN1
Column: OncolRes-32-44618-s007.xlsx-Table_S4-Table_S3_The_correlation_between_NMRGs_and_lncRNAs
Caption: The correlation between NMRGs and lncRNAs

Genes (60): FOXP3, VTCN1, CTLA4, CD28, CXCR1, CD8B, CD3D, CD79A, TIGIT, CD14, HAVCR2, THBD, MICB, DCN, FCGR3B, VIM, FUT4, EOMES, FAP, CXCR2, BTLA, KLRD1, PDCD1, CD33, MSR1, TAGLN, CEACAM3, ULBP1, CD8A, CD274, TNF, ULBP3, ITGAM, CD68, CLDN3, IL10, IL2RA, NCAM1, GRB7, TNFRSF9, GNLY, CD83, CD207, LAG3, ITGAX, CD163, MRC1, ULBP2, KLK6, TGFB1, CD5, CD79B, CD19, CSF1R, NCR1, ICOS, CD276, S100A4, MICA, CD1A
Column: OncolRes-32-44618-s008.xlsx-Table_S3-Unnamed_1
Caption: Immuegene different expression between high-and low- risk groups

Genes (62): IL10, S100A4, NCAM1, FAP, TIGIT, FOXP3, CD274, CD1A, TAGLN, CD68, CD79A, KLRD1, LAG3, ICOS, MICA, CD5, FUT4, CD8A, KLK6, CXCR2, MICB, CD79B, CD3D, ULBP1, ITGAM, CTLA4, CEACAM3, BTLA, CD14, SMN1, TNF, NCR1, CXCR1, CD33, VIM, HAVCR2, CD163, ULBP2, MSR1, MRC1, ITGAX, IL2RA, GNLY, CD276, DCN, PDCD1, CD83, GRB7, CD207, CD19, VSIR, CSF1R, CLDN3, TNFRSF9, ULBP3, TGFB1, EOMES, CD8B, THBD, VTCN1, CD28, FCGR3B
Column: OncolRes-32-44618-s005.xlsx-Table_S1-Table_S1_Immune_checkpoint_genes_for_immunotherapy_responses_in_the_risk_groups; OncolRes-32-44618-s009.xlsx-Table_S5-Table_S5_The_correlation_between_lncRNA_and_immune_checkpoint_genes
Caption: Immune checkpoint genes for immunotherapy responses in the risk groups

Paper: PMC10765132
